Paper: PMC9694983
Source: Rummagene, which extracts columns of genes from supplementary tables. Genes are given as human symbols even where the study used another organism, and not in the table's order.

Column: viruses-14-02451.pdf-1-Gene
Genes (5): IFIH1, RIGI, TLR3, TLR7, TLR8
